Paper: PMC9244981
Source: Rummagene, which extracts columns of genes from supplementary tables. Genes are given as human symbols even where the study used another organism, and not in the table's order.

Column: WJGO-14-1067.nxml--Unnamed_3
Caption: HCC (Figure 3). Here, we summarize the roles of certain circRNAs in HCC (Table **1**)  Roles of circular RNAs in hepatocellular carcinomaMAP2K1Tan et al[99]c-MycTXNDC5He et al[67]MAPK14Wang et al[85]BAK1HMGB1/RAGE pathwayHMGA2PIK3R3FGFR1/ERKMMP2PAX5CCAR1, Wnt/β-catenin pathwayHULC and Cbf5FOXK1PKM2HK2ALX4PIK3CD/p70S6K/mTOR pathwaySKP2HIF-1αHN1ULBP1TET1ICAM-1RTKN2 Wnt/β-catenin pathwayWnt/β-catenin pathwayDKK3 Wnt/β-catenin pathwayc-myc and cyclinD1Wnt/β-cateninPI3K/AKT pathwayCCNB1PI3K/Akt/mTOR pathwayDNMT3A JAK2/STAT3 pathwayHAMP JAK2/STAT3/Akt pathwayLi et al[150]POU3F2PDK1PRPF39LDHAE2F1AKT, Raf1, ERK, c-Myc, and TGF-β1TCF21TIM-3Snail/DPP4/CXCL10 axisYAPGPC3Hu et al[147]Snail-mediated EMTMMP1
Genes (27): GPC3 JPT1 MYC PIK3R3 MAPK14 ALX4 HMGA2 TCF21 POU3F2 ICAM1 ULBP1 MMP1 YAP1 PKM SKP2 PRPF39 MAP2K1 MMP2 E2F1 LDHA BAK1 TET1 TXNDC5 PDK1 HK2 PAX5 FOXK1
